Paper: PMC12509982
Source: Rummagene, which extracts columns of genes from supplementary tables. Genes are given as human symbols even where the study used another organism, and not in the table's order.

Column: mmc2.docx-0-Gene_name
Genes (16): CAMSAP3, CCDC88B, DST, GAS2L1, GLI1, JAKMIP1, KIF19, KIF1C, KIF21A, KIF23, LUZP1, MACF1, MAST1, MTCL1, NAV3, RMDN3
